Paper: PMC13638941
Gene lists read by software from the paper's tables and supplementary files (Rummagene). Names were converted to human gene symbols, whatever the organism studied; row order is not kept.

Column: 11357_2026_2099_MOESM2_ESM.xlsx-ST17-Table_S17_The_coefficient_of_identified_proteins_in_elastic_net_regression_that_significantly_associated_with_multidimensional_frailty_triple-variable
Genes (7): DCBLD2 CHGA CD34 PLA2G7 GDF15 WFIKKN1 VSIG2

Column: 11357_2026_2099_MOESM2_ESM.xlsx-ST17-Unnamed_2
Genes (11): DCBLD2 GDF15 FAM3D VSIG2 CD34 PGA4 WFIKKN1 CRISP3 CHGA CHRDL2 PLA2G7

Column: 11357_2026_2099_MOESM2_ESM.xlsx-ST17-Unnamed_5
Genes (66): TAFA5 PIGR OGN ADAMTS8 ENPP5 THBS4 CLEC3B KLK4 DKK4 ADAM9 PDGFRA ANGPT2 PTN GZMB RARRES2 PLA2G7 POMC NRP1 ITGAV RAB6A CA14 SCT CD302 IL17RB SIGLEC5 CA12 ITGB2 C9 FGFR2 SFRP1 HPGDS IL18R1 GFRA1 C1QTNF9 CHGA EGFR GPC1 LMNB1 GAST CNDP1 LRRN1 CA6 COL6A3 MYOC TGFBI VSIG2 CCL7 CD300C MXRA8 GHR MMP12 NEFL IGSF21 CD209 F13B DCN PAG1 ART3 XPNPEP2 RGMA NT5C1A GDF15 MSR1 CDCP1 CD34 FAM3D

Column: 11357_2026_2099_MOESM2_ESM.xlsx-ST17-Unnamed_7
Genes (71): ENPP5 MXRA8 OGN RPS10 SELENOP FGFR2 CUZD1 CFP MAPK13 RARRES2 COL6A3 SFRP1 CD302 ASS1 EGFR RAB6A IL31RA GDF15 HMOX1 ART3 OSMR CCL7 RGMA CELA2A VSIG2 CA14 IL17RB CEND1 LRRN1 GRIK2 FAM3D ANGPT2 TDO2 IL20RB GZMB HPGDS XPNPEP2 CNDP1 COL9A1 OMG NRP1 MEPE NT5C1A PDGFRA PLXDC2 CLEC3B TSHB GPC1 CD34 IL1RAP POMC GAST TGFBI MORN4 GHR RRM2B CDCP1 PIGR ITGAV LTBP2 CHGA SCT PRELP GALNT10 ADAMTS8 IGSF21 MYOC ANPEP KLK4 NEFL F13B

Column: 11357_2026_2099_MOESM2_ESM.xlsx-ST17-Unnamed_10
Genes (57): KIRREL2 ADCYAP1R1 FARSA MYL11 HNF1A SCN3A IL24 APOH AMOT AMBN SLC13A1 CSF2RB WDR46 MET ARL13B APOD BRSK2 SERPINA6 MAP1LC3B2 FGFR2 FGF3 MSMB REG1B GH2 CTSH PSMA1 PI3 ARID3A IGSF21 PLB1 ALMS1 ITIH3 DBH FOSB RICTOR CPXM2 DCN GIPR CRISP3 GFRA3 SMNDC1 ITGA11 NFAT5 CFHR4 IL17RA EDEM2 PTPRF MFAP3L AHNAK IL1RAP CA9 CHEK2 SLC39A14 ALPP DRC8 ERI1 STX5

Column: 11357_2026_2099_MOESM2_ESM.xlsx-ST17-Unnamed_12
Genes (92): CRYM CRLF1 LAMA1 VCAN GUSB AFAP1 GPA33 C4BPB MFAP5 CDA STC2 ARNT IL2RG TF SMOC2 CDH15 RSPO1 GBP2 DSCAM IL1R2 CCN5 DUSP3 SOD2 CTSD IDI2 CPM VWC2L CCN3 PLXDC1 GAST VASN CD5 ZCCHC8 GCG MOG PRL TSHB AXL MERTK CHGA ENTPD5 F10 VSTM2B GPKOW TLR4 PRKD2 MTSS1 ARG2 KLK4 LAG3 IGDCC3 COPB2 DPP10 CRNN IL36R CD86 PTPRH KLRD1 KIT GRPEL1 HIP1R PQBP1 FGFR2 TPSAB1 LRP11 CCER2 S100A16 SPOCK1 IKZF2 SHBG ASGR1 SERPINA7 CRTAM CEACAM20 PAEP CCL22 OXT HSD17B14 VIPR1 TK1 FOLR1 PDGFC IGLON5 LEP CTHRC1 NGF ADGRB3 CD27 NPTX1 HPGDS DPEP1 SLIRP

Column: 11357_2026_2099_MOESM2_ESM.xlsx-ST18-Table_S18_The_coefficient_of_identified_proteins_in_elastic_net_regression_that_significantly_associated_with_multidimensional_frailty_binary-variable
Genes (287): KLK14 CD27 TFF1 GCG TNFRSF11B LRP11 THBS2 FCER1A TPSAB1 ACY3 RPS10 TJP3 PRSS2 PODXL ODAM FOLR1 TNFRSF6B KLK10 FASLG CD276 PILRB POMC WIF1 MEPE IGSF21 NELL1 CRIM1 PTK7 LAMA4 SCGN KRT14 CNTN5 SMTN PLA2G7 MDK SOD2 MYOC EDA2R LAMB1 COL3A1 OMD ARG2 NPPB SERPINA7 GOLM2 GAL CD164 GIPC2 CD48 GZMB NHERF2 APOA4 GALNT10 CNDP1 DCN LPA CCL20 PTPRF TMPRSS15 SEPTIN8 USP28 ANGPTL7 RCC1 CTSB PRL ACVRL1 IGFBP7 F2 CTSO EDIL3 TCN2 MMP7 APOC1 NRP2 HJV CCER2 MAD1L1 ADGRG2 KLK4 PENK TREH HYAL1 GALNT2 LTBP2 GRPEL1 CHRDL2 FGFBP1 LPO HAVCR1 APOF FGFR2 COX5B PTPRC TK1 AMOTL2 CTSD EDAR PCSK9 LIPF CDA PRAP1 ITGAV CD83 PSAP NRP1 DPP10 CD274 NCAM2 TSHB SPON2 KIF1C EPHA1 EFCAB14 CLEC1A CWC15 ENTPD6 SNED1 ACE PKD1 SEL1L MUC2 NPY CA9 GPR37 COL1A1 LAP3 DLL1 LILRB1 ITPRIP IL13RA2 HIP1R SNX5 CD302 CD248 RBFOX3 GAST GDF15 CHGB NT5C1A MEGF10 SPRR3 SCT PDCD1 PGA4 TNFSF13B SAG CRYBB2 PPP1R14D HAVCR2 CES3 CEP43 SCGB3A2 ACE2 CLEC3B TYMP BST2 PTPRN2 RSPO3 AOC1 CGA LRRN1 GRN DNAJA1 SART1 CLEC12A UXS1 CRISP3 SHC1 FGF21 GGT5 SPINK1 EGFL7 RELB MET ANGPTL3 PTGDS AMBP RNASE10 CALB2 PPP1R9B UMOD TGM2 TNFSF10 ROBO2 FGF5 CCL19 TNFSF12 HSPA2 ALCAM RNASE1 SPRED2 ADAM9 MOG KLK6 BNIP3L COL9A1 LGALS3BP SPINK4 TNFRSF13B CDH17 FAM3C PLTP TNR XPNPEP2 PTH LGALS4 PON1 CES2 ST6GAL1 ITGA2 TNFSF11 ASGR1 RAB6A DKK3 TIGIT NCS1 KRT18 CEACAM20 AMOT COL5A1 SELENOP CTSH ATOX1 CLUL1 ADA2 CA14 OGN IL12RB1 ANGPTL4 FSTL1 DCBLD2 PRR4 CD14 ITGA6 CD28 CDH1 ADIPOQ TGOLN2 APOM REG4 MERTK P4HB CTSL KIT RBP5 VSIG2 ULBP2 CDCP1 OPTC SLAMF1 TOR1AIP1 LGMN FLRT2 SNCG IFI30 IGFBP3 FCRLB CHI3L1 DYNLT1 IL15 CD4 IL7R SHBG REN CD36 MEP1B SSC4D RNASE6 CCL21 MYBPC1 PCDH17 IGFBPL1 CTSE C8B NAGPA VCAN CFHR2 KRT8 L1CAM MILR1 DNAJB8 IL1RAP CRELD1 FGFBP3 NEFL DTX3 REG1A

Column: 11357_2026_2099_MOESM2_ESM.xlsx-ST18-Unnamed_3
Genes (173): EGFL7 GFAP PTPRB TNFRSF13B FAP HPGDS FCER1A CD163 VSIG2 OSCAR SMPDL3A NDRG1 KLK11 CHCHD10 PSG1 PEPD RELT DCN IL17RB DCXR HMOX2 NTRK3 TPP1 CD22 SIRPA GDF15 ITGAV SPINK1 FSTL1 ART3 CCL21 ICAM4 B3GNT7 LRIG1 ANXA10 SCARA5 FCAR NRP1 TNF TARM1 MMP7 PILRB GFRA1 CD6 BST2 CLEC4D CA14 EPGN LACRT PTPRH CPXM2 CD248 LRRC38 LRRN1 ATRAID IL18R1 UMOD DPP4 ACP5 ITGB6 TGFBI POMC COMP GAST FGF5 CNTN5 PLA2G10 GKN1 F9 CCAR2 CHRDL2 FLT4 SCT NEFL KIT ADAMTS8 RGMA KITLG F13B PTN PRND THY1 CD1C AMBP MCAM PDGFRA ITGAM CRISP2 DLK1 ITGB2 XPNPEP2 TNFSF13 SUSD4 TNFRSF12A GM2A MPO LTBP3 IL33R GALNT2 ADM GPR37 PLA2G7 LCN2 IL4R MMP9 CLEC3B EDAR CLEC12A PTH1R PI3 HS6ST2 LGALS3 TAFA5 FAM3D ULBP2 IL15 CCER2 CXCL16 KLRB1 NELL1 ADA2 ANGPT2 KLRD1 C3 SLITRK2 SFRP4 ENPP5 CDH17 FABP4 SEZ6L ADAMTSL5 TGFA OGN MMP3 PM20D1 CD300E FGFR2 GZMB TSHB BAG3 SELENOP BPIFB1 CD209 ACVRL1 PTPRK RNASE1 IL2RA IGFBPL1 IGSF21 SERPINA1 SPP1 CCND2 SNRPB2 VCAM1 MMP10 ESM1 CD28 SORCS2 CD48 CLEC5A EGFR CCL7 CD276 CSF2RA CLEC4A GFRA2 MAMDC4 TNFRSF13C TSPAN8 ITGA6 FURIN CTSV IL33

Column: 11357_2026_2099_MOESM2_ESM.xlsx-ST18-Unnamed_6
Genes (140): ALCAM ADGRG2 CSF1R ICAM3 ARG2 SHBG IL1R2 CFHR2 STC2 PAEP LTA4H DPP10 RAB6A SFTPD ANGPTL7 ITIH3 MFAP5 CYB5A HSD17B14 PLA2G10 PLA2G1B PLXDC1 TSHB LY96 CXCL14 PRDX3 TPSAB1 TJP3 CRISP3 PRKD2 RBP5 CEACAM20 GUSB CEACAM5 MMP7 DNAJA1 KRT5 EFEMP1 AFP FOLR1 DDX39A SPRED2 MMP3 GHR CCL22 UXS1 LTO1 CCER2 CES2 ROBO2 NPTXR GBP2 GPA33 GCG TK1 NPTX1 PSMD5 SOD2 PDIA5 FURIN FCRLB C1orf56 IL2RG ZCCHC8 VCAN L1CAM GRPEL1 CRNN IL36R NAMPT ECSCR LIPF CRTAM LPL GAS6 IL3RA PALM2AKAP2 MERTK CRLF1 RALB KLRD1 OMP ICOSLG SAG FLT3LG DPEP1 PRUNE2 ENTPD5 MTSS1 LAG3 PTH1R CEND1 COMP ANGPTL1 F10 ADGRB3 TNFSF13 NGF NUDT10 GPKOW WFIKKN2 ADAM9 LEP SPOCK1 PTPRH VWC2L AFAP1 S100A16 EPHB4 MFAP3 CTSL DNAJB8 SNRPB2 GAST VAT1 DKK3 MOG BPIFB1 PRL ADGRE2 IDUA NBN BGLAP IL33R PRG2 SELENOP MMP12 CDA LSP1 CCN5 KLB NADK SERPINA7 TNFRSF17 IDI2 CLEC4A ACE2 SH2D1A ARNT CDH2

Column: 11357_2026_2099_MOESM2_ESM.xlsx-ST36-Table_S36_The_mediation_effects_of_the_individual_proteins_on_the_association_between_frailty_index_with_respiratory_diseases
Genes (99): KLK4 FETUB SIGLEC8 ATOX1 RARRES2 TGFA ADGRB3 MERTK LYN CA6 APOA2 CGREF1 CSF1 ITGBL1 PDAP1 COL9A1 TFF3 CTHRC1 TSC22D1 EDN1 SPON1 CTSD IGFBP4 SORCS2 CACYBP ADAM12 CFI CDA GDF15 COL6A3 PRR4 ACVRL1 GRPEL1 NGRN CHGA NCAM1 VSIG2 TNFRSF10B HS3ST3B1 CEP43 CLMP ADM RETN F3 ALPP CGA BIRC2 ERP29 FGL1 EPHA2 LAYN DCBLD2 SCPEP1 CPE CLEC1A TNFRSF10A LAMP3 DNER GAST TRIM58 C1QTNF9 RRAS ARHGEF5 UXS1 ADAMTS8 RNASE6 LRG1 ADAMTS15 CDCP1 CILP FIS1 CCL25 PDIA4 BLOC1S3 MMP10 GSR MEP1B AREG CRTAM ASAH1 ASGR1 CXCL17 CFB SERPINA7 PLEKHO1 RSPO3 PRG2 SERPINA1 MSLN EFNA4 SERPINH1 FASLG SPINK1 SCT WFDC2 FSTL1 MRC1 TGFBR3 PTPRN2

Column: 11357_2026_2099_MOESM2_ESM.xlsx-ST36-Unnamed_6
Genes (582): SMOC1 SLAMF8 CHGB CLEC7A LIF OSMR ACTA2 ADM SUSD4 ATOX1 TNFRSF1A CRHBP CSF2RA CHGA FABP5 SPINK6 REG3A KLK11 LAYN TPSAB1 WFIKKN1 DPP10 DTX3 LRIG1 UXS1 COX5B C1RL MECR IL18R1 DNER TPK1 CLEC5A GSN CXCL13 RBP5 ITGAV ECE1 SELENOP C1QA SCARF1 SMTN SERPINB8 LTA4H IL2RA ANGPTL4 FLT3LG CCDC80 NCAM1 TNFRSF14 DTNB GCHFR FABP3 ADGRG1 RETN CHCHD10 THBS2 CCL15 ESAM SPINT2 ROR1 LRRC25 AREG DPP4 FGFBP1 CD300LF C1orf56 CLMP ITGA6 FABP2 ALDH3A1 PDCD1 HS3ST3B1 GGT5 OSM CGREF1 CD300E TMEM25 ADAM12 B2M CKAP4 EZR TNFRSF10B CXCL8 SELL SIGLEC7 SIGLEC8 OLR1 CD93 CCL7 ANGPT2 ALPP ELN VSIG2 CTSH CCN3 PDGFRA CCL19 SCARF2 GGT1 PRRT3 MMP12 CD14 CD300C KLK4 ACE2 TFF3 MSR1 CXADR BCL2 LCN2 EDN1 LBP IL10RB IGDCC4 MANSC1 CEACAM8 GDF15 ADAMTS4 CLGN TNFSF13 MTUS1 RBFOX3 C1QTNF1 CCL14 SIGLEC1 TGFA TIMP1 CTSD TMPRSS11D RELT KLK14 FAM3C TNFRSF11B CD28 MEP1B ROBO2 HPGDS TIMP4 LETM1 CD83 ITGA5 SPRR3 HAVCR2 CALCA FGF21 CST7 CPXM2 EPO IL19 TREM2 IL12RB1 AOC3 VSIG4 ITIH3 GAST SMOC2 YAP1 CLEC14A CXCL16 DPP7 OCLN TNFRSF10A SHISA5 SCN4B RAB6A DLL1 NTRK3 BSG KRT19 TGOLN2 TALDO1 GFRAL FSTL1 EPHB4 SEL1L BTN2A1 ULBP2 TNFRSF1B EGLN1 HSPB6 FAP CDH2 LGALS3BP JAM3 WFDC2 AGR2 CD36 TPP1 EDA2R REG4 SSC4D CYB5R2 CTSO CTSL SLAMF1 CEACAM5 SPON2 IL15RA CNTN1 CANT1 CST3 CRIM1 ANXA10 HYAL1 PGA4 GUSB RBP2 IL6 INHBB MMP7 CFC1 ASGR1 JAM2 ADAMTSL2 GFRA1 RNASE6 SCG2 MERTK CSF1 CPVL COL6A3 TFPI2 SEMA4C LRP11 COL18A1 LILRB1 SEPTIN8 PGF LMOD1 MDK PLIN3 COLEC12 PILRB CHCHD6 MAP1LC3A RNF149 GPR37 CD79B EDIL3 TNF CTSV CD27 TNFRSF19 NT5E PRR4 MMP10 TYMP OMD ECI2 RNASE1 MAD1L1 ROBO1 NOS3 PRND RPL14 LTBP2 VNN2 CD7 ANGPTL1 CEACAM1 LMNB2 SERPINA5 SIGLEC10 CD4 SFRP1 RNASE10 CD99 CD70 PAG1 ADAM9 TNFRSF11A CD300A HAVCR1 MSTN GIP KLK13 CXCL17 CA6 CILP PRG2 IL15 DCBLD2 HGF CHRDL1 BAX STC1 MATN2 SRPX USP28 QSOX1 CLEC4D TNFRSF6B PLA2G10 ODAM IGFBP4 CD40 ITGAM ICAM5 NPPB TIGIT NRP2 LTBR LGALS3 BTN3A2 IGSF3 DSC2 CAPG PENK TFF1 PDCD1LG2 REG1B TNFRSF8 IGFBP2 GALNT10 B3GNT7 NPC2 FABP1 HSPA2 BNIP3L IGSF8 PI3 EPS8L2 CNTNAP2 SCGB3A2 ASGR2 TGFBR3 PON3 ENPP5 PTPRN2 CBLIF MMP9 TNR EFNA1 ARCN1 PIK3IP1 CSTB SIRPB1 GM2A CRTAM GUCA2A CA4 FGF5 LILRA5 GIPC2 PIGR CD59 TCOF1 REG1A IFI30 PILRA PRSS2 MILR1 GPD1 LILRB2 PHLDB1 EPPK1 ADAMTS15 LAIR1 CNDP1 FCN1 BCAT1 EFEMP1 SNED1 CD38 CCL4 FCRLB CFB NPTX1 TCN2 POLR2F GAPDH THBD EPHB6 SIL1 IGFBPL1 IGFBP7 CX3CL1 IDUA CLEC1A PRCP EGFR REN GRN IL1RN CD46 DDAH1 GAL CDSN NFASC ADAM8 EFCAB14 NBL1 LILRB4 SDC1 HIP1R PSAP VEGFA FAM3B DRAXIN CFP VCAM1 IGFBP3 SIT1 CCL20 IL18BP FASLG BMPER SPP1 RSPO3 KIF1C HEG1 TNFRSF9 TNFRSF21 LGALS1 FOLR2 SMPD1 VAMP5 IL6ST DDR1 VWC2 WNT9A CDA RNASET2 EDAR LAMA4 CRISP2 GKN1 RARRES2 NPL SPINK1 CFD FBLN2 CEACAM6 VMO1 LGALS4 PTK7 FABP4 NECTIN2 ACE PON1 SELE MSLN ANXA2 ALCAM TFF2 LAIR2 CRELD1 GCNT1 NHLRC3 AGRN MMP3 SPON1 GAS6 POMC DPY30 TNFRSF4 CD302 NPDC1 LY6D ATRAID CLEC6A CLSTN2 ICAM1 CCL25 PLAUR UBE2L6 XCL1 CD74 OSCAR LAMP3 CHI3L1 ITGBL1 GPRC5C PLA2G15 PPP1R14D TNFSF8 ST6GAL1 RNASE4 UMOD CCN4 CD80 CKB BCAN PALM2AKAP2 SCARB2 COL4A1 PSIP1 KITLG TRIAP1 OGN CCL3 MRC1 NT5C1A CRIP2 CD5 LGMN SERPINA3 HNMT APOM SPINK4 PRAP1 SFTPD PTN IL4R CTHRC1 LRG1 DUT CD248 GHR NEFL PYY KLKB1 F3 TNFRSF13B ZBTB17 CTSZ FGL1 KIR2DL3 TIGAR FCER2 GRIK2 CD274 SORCS2 NECTIN4 SERPINA1 TNFRSF12A THY1 VWA1 PRSS8 LGALS9 EFNA4 FSTL3 APOL1 IMMT HSPG2 CCL28 CA9 FGF23 CD207 OGFR CA12 EPHA2 CD72 ITGA2 ACVRL1 CWC15 NCR3LG1 CCL21 BST2 IL7R IGFBP6 SEMA3F SPINT1 PTGDS CCL17 TMSB10 CCL11 QPCT LRRN1 TGFBR2 CA14 TNFSF13B KLK10 ADA2 BAIAP2 TGFB1 CDCP1 BAMBI C7 NUCB2 XPNPEP2 NRP1 SCPEP1 NCAN XG SIAE TAFA5 ACP5 COL5A1 CXCL9 FOLR1 ERMAP

Column: 11357_2026_2099_MOESM2_ESM.xlsx-ST36-Unnamed_12
Genes (538): ELN CTSL FSTL3 NPC2 INHBB CLEC5A AHCY C1QTNF1 PMS1 MCFD2 NEDD9 ACY3 CCL20 SHISA5 LTBR SPRR3 CRTAC1 SUSD4 LEO1 CCL7 IL1RN CSF1R RBP7 NOS3 DTX3 OSCAR IFNL1 PILRB LILRB1 CD93 SGSH ROR1 CDSN PILRA CA6 PTGDS SMOC1 CTHRC1 PENK CEBPA KITLG EGFR RBP2 GDF15 VAMP5 NFASC HSPG2 IL6ST IFNG LAIR2 TIGIT LGALS3 CCL19 IFT20 CLEC14A ADAM12 CXCL13 FLT3LG IL7R FGL1 THY1 IL15 SIGLEC8 KRT8 PKD2 DPP7 CCL21 LGALS3BP B3GNT7 SEPTIN8 RPL14 LRP1 ALCAM CTSO TFPI2 ASGR2 PRAP1 CHI3L1 PTPRC SPON1 IGFBP4 CTSH CKAP4 XCL1 TNFRSF10A TGOLN2 COL4A1 SIGLEC6 SRPX TXNDC5 IL32 AOC3 TNFRSF1A TNFRSF19 RETN CRHBP CFP TNF EPO PTK7 IFIT1 FCAMR APOL1 EDA2R IL18BP HNMT TNFRSF14 SEMA7A TOMM20 B2M DCTPP1 PDIA3 ADAM8 CALCA TIMP4 FGFBP2 CFD DTNB COL3A1 VWA1 FSTL1 C7 SIGLEC7 POF1B BCAM SART1 LYPD3 NHERF2 LAMP3 LRRN1 CXCL9 CD70 SCARF1 CTSD IL10RB HIP1R BCAT1 CYB5R2 LBR SIGLEC1 CCDC80 IL19 CD72 MRC1 CX3CL1 SMOC2 TIGAR WFDC2 CIT CLEC7A BNIP3L NHLRC3 FOLR1 CDCP1 IL10 FAM20A NPPB IGF2R CCL11 LAMB1 MEPE GSR KLKB1 CD74 TPR TCOF1 OLR1 KYNU SORCS2 IL6 CNTN1 DPP10 CEACAM6 HEG1 CD274 SLAMF6 SLAMF8 CHGA CILP ICAM1 ADM WFIKKN1 FBLN2 CST3 FUOM SCGB3A2 GUSB LTBP2 TCN2 SFTPD EFEMP1 IL18R1 TNFRSF10B RBFOX3 FCER2 CD300A MMP7 PIGR IDUA FABP3 ALPP TNR FOLR2 AGRN DDAH1 NECTIN2 NPL COL18A1 GAST QPCT SIGLEC10 CCL15 APOD LGALS4 ADA NECTIN4 FAM3C C1QA LRRC25 IDS FABP5 CD300LF CAPG LTA4H VWC2 IL12B RRM2 ENPP5 PCDH1 PLA2G10 ULBP2 LAYN PCDH17 KRT19 EFNA4 PDZK1 LAMA4 GALNT10 FLRT2 ANGPTL4 IFI30 KLK10 OGFR NBL1 CD163 PGF MSR1 TNFRSF12A ZHX2 CD28 CHAD GAS6 PRND SPINK6 LMNB2 SNED1 FASLG NPTX1 GOLM2 ADA2 NCR3LG1 PPP1R14D JUN AKR1B10 ADAMTSL2 MMP10 NCR1 GPR37 EDN1 CDH2 HMOX2 FCRLB SERPINA9 TNFRSF9 QSOX1 USP28 IL18 PKD1 RBPMS CD300C LGMN RNASET2 C1orf56 CCL17 ALDH3A1 TNFRSF21 MFAP4 DSC2 FBP1 ANGPT2 VSIG2 CRIM1 PSIP1 EDAR TNFSF8 CPXM2 CD46 RBP1 MAD1L1 SCARB2 SCPEP1 IGSF3 CLEC3B GPNMB LAIR1 COLEC12 CCL4 CTSZ CLMP CSF1 PTPRN2 BCAN CD27 CD14 NTRK3 DPY30 NT5C1A IL4R CSF2RA LRG1 CXCL10 PLIN3 LRP11 APOF DCBLD2 ITGA5 GCNT1 CD300E DKK3 HAVCR2 TGFA BRK1 CLEC6A DLL1 MARCO IMMT PTPN1 SIL1 TP53I3 ODAM POLR2F ACVRL1 EZR SPP1 CD40 GCHFR TNFRSF11B THBD ASGR1 DRAXIN CXCL17 ADGRE5 PLA2G15 CSTB PHOSPHO1 KLK14 TNFSF13B SERPINB8 CRTAM IGFBP6 TNFRSF8 IL2RA TMSB10 SLAMF1 LILRA5 RNF149 SEMA3F CD7 KIF1C CRISP3 LEP BST2 CD34 UMOD SPINT1 CD4 PSAP CNTNAP2 SELE PI3 SMPD1 CD302 ARHGEF5 APOM TNFRSF4 PIK3IP1 KLK11 CKB TNFRSF13B RCC1 IGSF21 CPVL AREG PRRT3 CCN3 MSLN ATRAID EFCAB14 GLA UBE2L6 CRIP2 SCN4B TREM2 PON1 SIRPB1 DUT FGF23 NPDC1 NGRN PLAUR BTN2A1 FABP4 SCG3 CHCHD6 FAS CD38 KLK4 EDNRB LILRB4 IGFBP3 CLEC4A GRN HYAL1 YAP1 RNASE6 STC1 MET F3 BSG CCL3 COL5A1 CEACAM8 CRELD1 SPON2 VSIG4 COL6A3 PLXNB2 PAG1 VNN2 TPK1 IGFBP2 HGF LILRB2 B4GALT1 IGFBP7 PRG2 ROBO1 TPP1 RELT MMP12 IGFBPL1 PRCP MMP3 EPS8L2 CDH6 GFRA1 ICAM5 OCLN TGFBR2 ADGRG1 TIMP1 DDR1 COX5B FAM3B CXCL16 SDC1 BAMBI PDGFRA ADAM9 RARRES1 TNFRSF11A CD80 ACE2 EPHB4 KRT18 PTPRK MDK VEGFA PRSS8 ITGBL1 EPHA2 SIAE CEACAM5 ROBO2 WARS1 REN ANGPTL1 TK1 CWC15 IL12RB1 CHCHD10 PCDHB15 NCAN CGREF1 RNASE1 PDCD1 ITIH3 CD5 ST6GAL1 VCAM1 CFC1 TNFRSF1B ZBTB17 CLSTN2 GGH SEL1L MATN2 LGALS1 CD79B LRIG1 TYMP LGALS9 RSPO3 BMPER SDC4 PAM APOA1 OSMR NRP1 TFF3 NRP2 SERPINA5 CANT1 CD83 NRCAM ADAMTS15 GM2A APOC1 EGLN1 IL15RA THBS2 MILR1 CHRDL1 S100P TNFRSF6B CD276 SPRING1 PAXX

Column: 11357_2026_2099_MOESM2_ESM.xlsx-ST37-Table_S37_The_mediation_effects_of_the_individual_proteins_on_the_association_between_physical_frailty_with_respiratory_diseases
Genes (72): CPE MMP10 CA6 SCT ARHGEF5 ACVRL1 SIGLEC8 RSPO1 ASGR1 PRG2 GAST DNER CHGA CGA TNFRSF10B GDF15 MERTK TCN1 TLR1 ADM ADAM12 CCND2 EDN1 RARRES2 PTPRN2 ADAMTS15 CSF1 LRG1 SORCS2 ITGBL1 CBLN4 CGREF1 LAMP3 CLMP TFF3 ALPP SPINK1 FASLG CFI C1QTNF9 EFNA4 EPHA2 WFDC2 GRPEL1 FSTL1 PRR4 APOA2 SERPINA1 ADAMTS8 RNASE6 VSIG2 TOP1 C9 CCL25 CFB KLK4 IGFBP4 PM20D1 LAYN TNFRSF10A MEP1B ACP1 COL6A3 DCBLD2 TGFA FGL1 MRC1 CRTAM AREG RETN CXCL17 CDCP1

Column: 11357_2026_2099_MOESM2_ESM.xlsx-ST37-Unnamed_6
Genes (504): KRT19 KLK4 TREM2 SCG2 DRAXIN LACRT RNASE1 CD83 BTN2A1 LPCAT2 C7 CD5L MPO CCL28 GDF15 CXCL16 IL18BP WFIKKN1 ASGR2 MMP9 PRRT3 ITGA6 GKN1 RNASE6 GASK1A CXCL12 KLKB1 PGLYRP1 ENPP5 WFDC2 KLRK1 LAIR1 NFASC LAMP3 SPINK1 AGRN ADAMTSL2 OGN ITIH3 CD300C PRND FOLR1 ACTA2 EDAR AREG SORCS2 TNR HAVCR1 MAMDC2 MDK ELOA PLB1 NPC2 CNTNAP2 SCARF2 CSF2RA BST2 RBP5 PM20D1 ICAM1 CD5 TNFRSF1A AMIGO2 GSN PGF ST6GAL1 HPGDS IFI30 TFF2 ITGAV CRHBP MAMDC4 ALDH3A1 TPP1 SDC1 CD72 CA9 SERPINA11 ADAMTS13 CXADR INHBB ANGPTL4 KLK14 FGA IL4R WNT9A NTRK2 TAFA5 MMP3 SIGLEC5 IL18R1 CCL7 CFD CNTN3 CGREF1 C1RL HYAL1 CFC1 CTSZ CWC15 LGALS3 ITGBL1 FGFBP1 IGFBPL1 CCL19 BMPER ITGA2 VMO1 CRIM1 GCHFR FOLR2 ELN CBLN4 VNN2 HIP1R PAG1 SERPINA3 TNFSF13 TCN2 FABP4 CD79B RNASE4 PI3 PTN ACAN CKB MCAM LMNB2 CD80 DCXR IL6 IL15 PYY C1QA TOP1 SEMA3F LGALS3BP LGALS9 PSIP1 CD248 DSC2 CA12 SIL1 TNFRSF14 CCL21 TNFRSF11A CLEC5A TNFRSF8 FABP1 RSPO1 TNFRSF13B LY6D RNASET2 MSTN CD4 PON1 REG1A MMP8 MAD1L1 LAIR2 SUSD4 LCN2 GBA1 UMOD VWC2 GHR TMSB10 CD300E SLAMF8 PIGR EPPK1 C1orf56 GIPC2 COL18A1 ICAM5 ASS1 CA14 CXCL17 CST3 NOS3 ALPP GAST CTSL TNFRSF4 CCL25 NRP2 VCAM1 NBL1 REG3A PRAP1 CRTAM C9 APOM B4GAT1 MAPK13 LSP1 DLL1 OSM ADAM8 NECTIN2 CRISP2 LY9 NCR3LG1 MERTK ATRAID MRPL24 RBFOX3 SRP14 OSCAR PIK3IP1 PRSS8 BPIFB1 GFRA2 MILR1 GPRC5C TNFRSF1B CST7 CD7 CD300LF COL5A1 CD274 KIR2DL3 IGFBP4 SEPTIN8 TNFRSF10A AGR2 GFRA1 ACE2 BCHE TNF XPNPEP2 CD14 CA4 PTGDS CLEC6A STC1 MMP10 SHD CPXM2 CHI3L1 COLEC12 CSPG4 TIGIT CXCL9 GRN UBE2L6 SMOC1 IGFBP7 CLEC7A LTBP2 RNF149 HSPG2 CXCL13 SIGLEC8 CD302 SPINT2 ADAMTS15 CD28 FASLG RET ZBTB17 CDCP1 EGLN1 GPC5 SERPINA1 EPO LTBR TIGAR ULBP2 CSTB TXNDC15 PDCD1LG2 RELT GUCA2A PLA2G10 LAYN CLEC4D DCBLD2 ADAM12 CKAP4 ADAMTSL4 EPHB4 APOL1 BAIAP2 RBP2 YAP1 TNFRSF10B ADAM9 USP28 RGMA EDA2R KDR MTUS1 CNDP1 VSIG4 CCL11 HAVCR2 F10 TCOF1 BLMH SELENOP CTSO IL1RN ANXA10 IL19 CCL14 PILRA FCAR TFF1 NRP1 IGFBP2 SIGLEC1 QSOX1 NHLRC3 CLMP PON3 HMOX1 ACP5 CD74 BAMBI BTD XCL1 NPPB CCL20 PTK7 LRP11 VEGFA FGL1 CNTN1 ANGPT2 MMP7 CFB CEACAM6 IL16 EFNA4 LTA PDCD1 TTR SNRPB2 FGF5 PGA4 COL4A1 TIMP4 CFP RARRES2 CD207 CHRDL1 NUCB2 TIMP1 LRIG1 LILRB4 SIGLEC10 MZB1 TNFRSF12A MSR1 EFCAB14 SERPINA4 EPHA2 CDH2 LBP IMMT MYOM3 NTRK3 TNFRSF19 HGF CA6 DPY30 IGSF8 ARCN1 TNFSF13B ITGAM RETN GALNT10 FSTL3 CD59 SH2D1A ADGRG1 TGFA PRG2 CDHR5 KLK10 SFRP1 CEACAM8 IL1R2 ADA2 CHCHD10 PRTN3 GBP1 EFNA1 SMNDC1 PDGFRA FCER2 CTSV FAP LAG3 TNFSF8 COL6A3 TGFBR2 PSAP SEMA4C CCL15 CD27 JCHAIN LTBP3 RAB6A FGF21 IGDCC4 MANSC1 OSMR GCNT1 LETM1 PALM2AKAP2 CCDC80 PLA2G2A OMG THBS2 LY96 DPP4 FCN1 LRRC25 TNFRSF6B KLK11 ASGR1 SPINT1 REN FSTL1 PLAUR TNFRSF9 PROS1 IL7R LRG1 PLA2G15 CCL3 TGOLN2 MEP1B LRRN1 PRR4 SHISA5 OLR1 CD300A SCARB2 SIT1 SRPX REG4 GPKOW IL2RA TFPI2 NT5C1A ACVRL1 TNC SPON2 MMP12 GAL IGFBP3 FABP3 BCAN IL10RB TNFRSF21 PPP1R14D ERBB3 FGF23 CLGN DTNB IL15RA SKAP1 PTPRN2 CHCHD6 CD38 POMC GPR37 LGALS4 TFF3 GM2A VSIG2 BAX NEFL NPDC1 CSF1 NECTIN4 GDF2 EDN1 EGFR B3GNT7 B2M REG1B EPHB6 SEL1L ENO3 SERPINA5 SIRPB1 KITLG MRC1 CHGA THY1 SPP1 OCLN BTN3A2 POLR2F IL12RB1 ADM DNER ASAH2 SPINK4 PILRB

Column: 11357_2026_2099_MOESM2_ESM.xlsx-ST37-Unnamed_12
Genes (441): CHCHD10 KDR LTA IL16 OSCAR RELT PTPRN2 TNFRSF12A TTR YAP1 AFP CD58 S100A12 OCLN BACC1 FSTL1 KITLG GDF15 KLK4 C1QA CLEC6A LMNB2 FOLR1 CD34 RARRES1 CFD SMOC1 IFNL1 PSAP ENPP5 SERPINA4 ALPP C1orf56 MDK HYAL1 IL12B MMP12 DTNB LSP1 TREM2 ASGR1 CEACAM6 GLA TNFRSF4 ADAM8 RNASE1 CD14 CLEC5A SEPTIN8 TFPI2 THBS2 SIGLEC1 CD302 MSR1 SPP1 CCL19 LTBP2 RRM2 LPCAT2 TXNDC15 ADAM12 TNF KLK14 FABP4 PI3 APOA1 IMMT CFP CCL7 CRIM1 CCL15 CD7 PDGFRA THY1 SEMA3F CD300A GBP1 TNFRSF10A POF1B RNASET2 ADGRE1 TNFRSF6B FOLR2 ITIH3 CCL3 DKK3 EPHB4 HGF ELN ADAMTS15 EGFR LRRC25 EGLN1 LMNB1 CD4 PLA2G15 DLL1 COL5A1 ACAN MRC1 LBR PRND CD28 C7 VCAM1 IL1RN CD80 PLXNB2 MAMDC4 TNFRSF1A FGF23 USP28 HIP1R CGREF1 EPHA2 EPO IGFBPL1 ENPP6 PIGR NPC2 ADGRG1 ELOA TIMP1 CRTAM CD83 SFTPA1 IL15 CSTB MMP3 LAMP3 TGOLN2 SERPINA5 KRT19 NEDD9 CD74 GM2A FAS CD38 ALDH3A1 SORCS2 CRTAC1 LAIR2 TNFRSF14 IGFBP3 IGFBP4 CTSZ LY9 MAMDC2 FASLG TNFRSF1B BMPER KLK11 RAB44 TGFBR2 NECTIN2 PROS1 LAIR1 BTN2A1 DRAXIN LGALS3 NHLRC3 TMSB10 PLA2G2A CSF1R SHISA5 FGL1 PRRT3 CHCHD6 UBE2L6 NCR1 FGFBP2 FCAR C1QTNF6 CTSL TCN2 MILR1 TNFRSF8 COL6A3 RBP2 BST2 STC1 ITGBL1 JUN VSIG4 TNFRSF21 IL10RB CKAP4 NBL1 CHGA REN BCHE CCL21 MEPE CCL11 IL4R RBP7 ERBB3 SIGLEC10 OSMR PTK7 SDC1 PRAP1 SERPINA11 SRP14 CD163 LTBR WFIKKN1 GALNT10 CD5L LAG3 DSC2 IL15RA MMP7 NCR3LG1 IL12RB1 FGR CXCL11 LRP11 F11 SMNDC1 BPIFB1 CD5 PLB1 IL2RA PLAUR MMP10 HS6ST2 HSPG2 VSIG2 HAVCR2 CNTN1 PRG2 HMOX2 GGH CLEC4A CSF2RA ASS1 SIRPB1 VNN2 CD276 CD22 F10 CSF2RB LY96 COL18A1 SPON2 PCDH17 VEGFA RBFOX3 SIGLEC6 PILRB CEACAM8 SDC4 EFCAB14 NRP2 CD300C SCARB2 QSOX1 ICAM5 ICAM1 ANGPTL4 IGFBP2 CXCL13 FCER2 CHI3L1 IFNG ICAM2 GPR37 TIGAR SLAMF8 FABP3 IFI30 FSTL3 PLA2G10 XCL1 RETN NPPB TIMP4 PTGDS NRP1 SNRPB2 CD300LF B3GNT7 ADAMTS13 CXCL12 GCHFR SRPX LGALS4 TFF3 TNR ANGPT2 RCC1 TNFRSF13B OLR1 CHRDL1 TCOF1 AREG ADM EDAR IL18R1 CD72 CSF1 B2M CFC1 CXCL9 ZHX2 BAMBI TNC IL18BP TIGIT NECTIN4 IGSF21 CCDC80 IGFBP7 PILRA AGRN TNFSF8 BCAN TNFRSF11A TNFRSF19 NT5C1A SUSD4 APOD CRHBP TNFRSF9 ATRAID CD79B APOM CCL20 FCN2 PRTN3 VWC2 CPXM2 SIGLEC8 GRN PSIP1 LILRB4 ATP1B3 EFNA4 CXCL17 ARHGEF5 ADAM9 TNFSF13B GPKOW GCNT1 PPP1R14D CWC15 CXCL10 ADAMTSL4 LGALS3BP SCG3 CDH2 CNTNAP2 ST6GAL1 TNFRSF10B PTPRK SIGLEC5 ULBP2 APOL1 LAYN IL7R RNF149 FCAMR KRT18 DPY30 SIL1 SH2D1A GFRA1 POLR2F IL6 SPINT1 PAG1 UMOD ACE2 HBEGF CST3 MAD1L1 LRG1 B4GALT1 EDN1 ZBTB17 CD300E CLEC11A RNASE6 ADAMTSL2 APOC1 MZB1 MPO MRPL24 ASGR2 COLEC12 CXCL16 GAST KLKB1 PGF EDA2R PRSS8 SEL1L CA6 KLK10 LRIG1 CDCP1 LGALS9 S100P PIK3IP1 WFDC2 SEMA7A SAFB2 PFDN4 CLEC3B PDCD1 IL10 LRRN1 CTSO BCL2L15 NTRK3 PODXL2 ESM1 RSPO1 NOS3 TLR1 C9 NFASC CKB ACVRL1 INHBB LDLR ZBP1 CD27 CLMP CD274 TPP1 IL19 TGFA PON1 ADA2 COL4A1 SLAMF6 DCBLD2 CLEC7A NPDC1

Column: 11357_2026_2099_MOESM2_ESM.xlsx-ST38-Table_S38_The_mediation_effects_of_the_individual_proteins_on_the_association_between_psychological_frailty_with_respiratory_diseases
Genes (19): NADK PTPRN2 PADI4 SNAP25 GRPEL1 VSIG2 CDA ASGR1 UXS1 SPINK1 SORCS2 CGA GAST MERTK F3 TGFBR3 CHGA SERPINA7 ADGRB3

Column: 11357_2026_2099_MOESM2_ESM.xlsx-ST38-Unnamed_6
Genes (68): TNFSF13 SPINK1 BSG CXADR ADGRE2 SEL1L EPS8L2 ARCN1 ADAM9 SORCS2 FCRLB SPRR3 KLRD1 FLT3LG ASGR1 UXS1 LRP11 MMP7 MMP3 CEACAM1 ANGPTL1 ACE2 CEACAM5 RAB6A PRRT3 FAM3B IL6ST CTSZ IDUA CDA SDC1 CCL15 TNFRSF11A GPD1 CTSL CDH2 FOLR1 ALCAM RBP5 EPHB4 TPSAB1 CFC1 MERTK PTPRN2 OCLN PLA2G10 LPL AGR2 IL3RA VSIG2 IL15 TGFBR3 GAS6 GGT5 SELENOP LGALS4 PRSS2 CHGA PALM2AKAP2 NPTX1 GAST MANSC1 F3 PIGR GUSB ROBO2 DPP10 SCG2

Column: 11357_2026_2099_MOESM2_ESM.xlsx-ST38-Unnamed_12
Genes (128): UMOD TSPAN8 USP28 SPRR3 ENTPD5 ASGR1 PLA2G10 TPP1 PLXDC1 TIMP4 ANGPTL1 ICOSLG VSIG2 APOF FAM3B GAS6 TNF THBS2 UBE2L6 TREM2 GUSB VCAN TGOLN2 TIMP1 WARS1 WFDC2 TNFRSF12A SUSD4 NPTX1 SUSD2 PDZK1 TIGIT ALCAM TIGAR CSF1R THY1 TFRC TOMM20 SEL1L TNFRSF10A TNFRSF4 SCG3 VSIG4 F3 VEGFA DPP10 PRRT3 ADAM9 TNFSF13B TGFA TGFBR2 DKK3 TPK1 TNFRSF14 LRP11 TNFRSF1A ZBP1 VCAM1 FCRLB TNFRSF6B EPS8L2 MMP7 TFF2 FOLR1 WNT9A WFDC1 XCL1 TNFRSF21 CLEC4A CCL15 WFIKKN1 FLT3LG THBD CEACAM5 BSG SORCS2 LEP TDP1 GAST VWA1 CRISP3 TFPI2 CDH2 LGALS4 TNFRSF19 YAP1 VWC2 TNR ZHX2 TCN2 TCOF1 CHGA SDC1 PTPRN2 CTSL FUOM TMSB10 IL15 ZBTB17 TFF3 OCLN IL6ST TPR CTSZ TNFRSF9 THOP1 IDUA CFC1 TNFSF13 PIGR EPHB4 TNFRSF13B TP53I3 TK1 TYMP MMP3 ULBP2 TGFBR1 ACE2 TNFRSF10B TNFSF8 TNFRSF8 KRT18 TNFRSF1B ROBO2 UBE2B TNFRSF11B TNFRSF11A

Column: 11357_2026_2099_MOESM2_ESM.xlsx-ST39-Table_S39_Network_Connectivity_for_proteins_in_identified_co-expression_modules
Genes (492): GIPC2 TGFA MUC2 CD276 CTSD TNFSF13B ROBO2 TNFRSF6B IL13RA2 VAT1 CTSL CD1C HYAL1 IL2RA SSC4D LAP3 CLEC1A HIP1R TIGIT LEP IL17RB HS6ST2 CES2 PTK7 OMD ITGB2 PAEP CHGB ICOSLG POMC PLA2G1B FLT3LG PRUNE2 GAST PLTP CCL21 IL33 S100A16 CLEC3B ADGRG2 CHRDL2 KLK4 RBP5 GPR37 SORCS2 PDIA5 RGMA CRLF1 DCXR NDRG1 APOF NCAM2 HSPA2 SNCG NRP2 ARG2 CDA CD302 SCARA5 PILRB CSF2RA CD164 PTPRH LILRB1 CD4 IL1RAP MYOC ANGPTL3 ESM1 CD36 LGMN AFAP1 IL2RG CRYBB2 CRNN C1orf56 SEPTIN8 THBS2 CTSH PTPRB PDCD1 CLUL1 MEP1B CHCHD10 CTSB KLB IL33R IL36R CTSE CCL19 SART1 TREH MYBPC1 KLK6 GZMB MEPE LRRC38 KLK11 IFI30 KLK14 EGFL7 GM2A MTSS1 CYB5A ATOX1 CCL20 ST6GAL1 GALNT2 LGALS3BP TNFRSF17 UMOD SIRPA PM20D1 MDK VWC2L IL3RA TNFRSF13B ITGA6 NAMPT C8B ART3 SOD2 LGALS4 LRP11 EPHA1 TCN2 BAG3 FGFBP1 OGN CES3 ITIH3 IGFBP3 VCAM1 FCAR CTSV SPRED2 NEFL MFAP5 CXCL14 DNAJB8 SEL1L COL9A1 AMOTL2 GRPEL1 KLK10 ITPRIP PPP1R14D AMBP FCER1A TNFRSF12A COL1A1 RNASE6 SPINK1 CLEC4A PTPRN2 ODAM CA9 THY1 TNFRSF13C RPS10 GFRA2 PTGDS EFCAB14 FAP C3 CD209 GBP2 DDX39A DYNLT1 CALB2 TYMP ADAMTS8 GPA33 GDF15 IL12RB1 CRELD1 MAMDC4 FABP4 CDH2 PRND DCN ADAM9 NPPB CTSO NBN CEACAM20 ANGPTL4 CCAR2 MMP3 HMOX2 TMPRSS15 SERPINA1 VCAN NHERF2 VSIG2 SHBG CD22 TK1 CHI3L1 FURIN ANGPTL7 ENTPD6 LSP1 GFAP UXS1 TARM1 FASLG TPSAB1 GALNT10 MCAM PLA2G7 REG4 FCRLB KRT5 ACE2 ADGRE2 CD27 SPOCK1 RCC1 DPP4 RALB KRT8 TGFBI MERTK SFTPD NELL1 ASGR1 L1CAM NGF ADIPOQ CRISP2 TSHB ANXA10 ZCCHC8 TNFSF10 CNDP1 BGLAP SEZ6L PON1 CCND2 HSD17B14 CRIM1 SUSD4 SHC1 CD83 GFRA1 EDA2R ANGPTL1 KIT ATRAID TNFSF13 KLRD1 TNR CEND1 RELT OPTC LACRT PRR4 PDGFRA CCL7 TNFSF12 CD163 LTBP3 NUDT10 CD48 LGALS3 HPGDS CCL22 RBFOX3 MMP12 ADM F9 NT5C1A CEP43 GUSB APOC1 PTPRK MFAP3 OMP SAG SCGN IL15 NCS1 TSPAN8 GGT5 SNRPB2 CXCL16 SMTN COX5B ITGAV LAMB1 ENPP5 CWC15 TGM2 ACP5 NPTXR LY96 FAM3C SPINK4 ANGPT2 PALM2AKAP2 GPKOW TNFSF11 IDI2 LPA HJV DTX3 PPP1R9B PSMD5 TFF1 F10 AFP CRTAM BST2 PENK SNX5 KRT18 CGA DLK1 CD248 SNED1 F2 ADA2 GAS6 LAMA4 ENTPD5 IGFBP7 EPHB4 NADK ACY3 CNTN5 TJP3 MET DLL1 RSPO3 PSG1 PI3 MILR1 NTRK3 TGOLN2 HAVCR1 F13B PTN TOR1AIP1 ACE PODXL RAB6A PRDX3 FGFR2 OSCAR ITGAM PRG2 HAVCR2 RELB RNASE1 PRKD2 CA14 ADAMTSL5 FSTL1 TPP1 SPON2 CSF1R SMPDL3A MMP10 NRP1 ACVRL1 IL1R2 CDH17 EGFR LRIG1 MAD1L1 COL3A1 PKD1 WIF1 SPRR3 FGF5 MMP7 CRISP3 PGA4 GHR CEACAM5 NPY MPO PCSK9 FGF21 TAFA5 SPP1 CD14 PTPRF LIPF LAG3 ITGB6 GKN1 PTH1R EDIL3 NPTX1 ICAM3 FGFBP3 GAL ITGA2 EFEMP1 APOA4 DNAJA1 GRN IGSF21 COL5A1 ICAM4 NAGPA DPEP1 CD274 GCG MOG CD300E PSAP SLAMF1 XPNPEP2 PEPD AMOT KIF1C DPP10 LTO1 ALCAM CD6 CCN5 APOM FOLR1 CLEC12A BNIP3L B3GNT7 CPXM2 TNF CLEC5A SCGB3A2 BPIFB1 LTA4H SCT REN PLA2G10 CD28 SFRP4 FLT4 CDCP1 ADGRB3 SH2D1A LPO PCDH17 PLXDC1 EPGN P4HB KITLG LCN2 COMP IL18R1 RNASE10 CDH1 PTH IDUA ULBP2 KLRB1 PRAP1 MEGF10 SELENOP ECSCR LRRN1 MMP9 TNFRSF11B DCBLD2 USP28 FAM3D IL4R SLITRK2 AOC1 CCER2 REG1A LTBP2 STC2 PRL KRT14 FLRT2 CLEC4D WFIKKN2 DKK3 LPL PRSS2 SERPINA7 ARNT IGFBPL1 PTPRC CFHR2 GOLM2 EDAR IL7R
